Gene lists read by software from the paper's tables and supplementary files (Rummagene). Names were converted to human gene symbols, whatever the organism studied; row order is not kept.

Genes (54): MCF2L, SVIP, MEI1, ZNF699, VAT1L, SRPX, FOXG1, DNER, TMEM63C, SNAI2, GALNT6, VSIG1, CMKLR2, BMERB1, B3GALT5, TBXAS1, KLHL4, POF1B, MAGEE1, MMP1, TREM1, ABCG2, CLIC2, EDA, GPR39, OLFML3, SLPI, CYP1B1, SPRY3, LCP1, ITM2A, HMGN5, PCDHB2, PTPN22, SH2D2A, TNFRSF19, PARM1, NAP1L3, HLA-DPA1, PAPPA2, PLD5, IL1B, PTGFR, SPOCK1, NHSL2, TMEM108, PIEZO2, OASL, VEPH1, NCF2, PCDHB16, RNASE1, AGR2, PTX3
Column: ijbsv16p2580s3.xlsx-Sheet1-Unnamed_0; ijbsv16p2580s3.xlsx-Sheet1-Symbol
Caption: Supplementary table S2  Click here for additional data file

Genes (51): PARP16, FBXO2, TCF4, ABCA8, GPNMB, PDGFRB, PRTG, SEMA3G, KCNQ4, IDH2, TMEM145, RNF208, PARD6B, SLC12A7, EDN2, CDC42BPG, TESPA1, CLIC5, ELAPOR1, GOLGA8B, NOS3, SPTB, CCL2, FES, NES, NYAP1, KISS1, APH1B, GDF15, INHBA, HTRA3, CDYL2, PHACTR3, SLC43A1, WNT10B, ALPG, KIF21B, LARGE2, CLDN7, ATP10A, ADGRF1, SYT12, TMC8, TMEM139, DKK3, TRIB3, TRIM29, GGT1, LRP4, PLCB2, TNFSF10
Column: ijbsv16p2580s4.xlsx-Sheet1-Unnamed_0; ijbsv16p2580s4.xlsx-Sheet1-Symbol
Caption: Supplementary table S3  Click here for additional data file

Paper: PMC7415422
